Paper: PMC12000451 (part 2 of 2)
Gene lists read by software from the paper's tables and supplementary files (Rummagene). Names were converted to human gene symbols, whatever the organism studied; row order is not kept.

Column: 41467_2025_58439_MOESM6_ESM.xlsx-Hierarchical_HotNet-HHotNet_with_MultiNet
Genes (96): HIVEP1, PI4KA, ARID1A, LYST, ANKHD1, ANK3, NOTCH2, CENPE, SPEN, PRPF8, NF1, DENND4A, C1S, BAP1, PLEKHH2, HMCN1, PTEN, FBN2, TP53, MAX, CEP290, ROS1, EP300, HERC1, MUC17, FLG, PIR, ROCK1, STAG2, MYH2, CUBN, PCLO, PTPN13, NIPBL, AFDN, GABPA, DNAH9, PRKDC, EPC2, XIRP2, CELSR1, MTUS2, CSMD1, KAZN, MACF1, MGA, DST, VHL, MAN1A1, CSN2, MED13, PRUNE2, CELSR3, LAMA2, EEA1, SETD2, TP53BP1, UTRN, PCNT, DIP2C, KIF13B, HNMT, CAST, LYSMD3, POTEE, ATM, ABCA5, CNOT1, RALGAPA1, SYNE2, ELF2, PTPRZ1, RELN, ERBB4, DYNC2H1, POLR2A, PBLD, LRP2, NRIP1, KDM5C, PBRM1, LRP1, CHD7, KIF1A, MYCBP2, AKAP9, ANK2, MTOR, AHNAK, NPHP3, DNAH7, MYH4, HNRNPUL2, CSMD3, AKAP8, ADRB2

Column: 41467_2025_58439_MOESM6_ESM.xlsx-Hierarchical_HotNet-HHotNet_with_IRefIndex
Genes (100): LACTB2, RALGAPA1, CPXM1, MLN, CNPY4, PTPN13, SETD2, EBF1, LRP1B, STAG2, USH2A, ABCC6, LAMA2, PRPF8, MGA, KCNJ4, CNOT1, EBAG9, SCAF4, COL11A1, PKHD1, TACC2, SETD3, MYH4, SETD1B, MUC4, LRPPRC, PI4KA, GOLGA5, MED13, RYR1, ITPR2, KIF1A, SYNE2, PRDX6, DENND4A, BAP1, ROCK1, LRP2, DYNC2H1, BAZ2B, PTPRT, ANK2, MACF1, TTPA, RYR3, SATB1, DNAH3, CELSR1, MAGEE1, EP300, TTLL5, HIVEP1, PRUNE2, XIRP2, TP53, FBN2, COL5A3, CDC37L1, PBRM1, RYR2, NF1, SYNJ1, MT-ATP6, ANK3, PCLO, COL6A3, VHL, PRKDC, ATM, PTOV1, FLG, CACNA1A, ATOSA, TP53BP1, PTEN, LYST, NRAP, CSMD1, PEG3, CEP152, STAG1, SPEN, LRP1, ARID1A, PRRC2C, DYNC1H1, CDK5RAP2, PRDX3, DENND5A, CUBN, PTPRZ1, DST, AKAP9, DNAH7, MPHOSPH6, SMARCA4, MTOR, ROS1, PRELID1

Column: 41467_2025_58439_MOESM6_ESM.xlsx-Hierarchical_HotNet-HHotNet_with_HumanNet
Genes (100): FGFBP3, NF1, DST, EGFR, PTEN, MYH4, PBRM1, ABCB5, DCHS1, ANK3, ARID1A, RYR2, RYR1, ALB, DNAH7, PTPRT, STAG1, FLG, MTOR, LRP2, DNMT3A, CTSA, DNAH9, PKHD1, KLRC2, LYST, PRRC2C, SPEN, SETD2, CSPG4, DPP10, SYNE2, ANK2, ABCB4, SCAF4, SLITRK6, ANKRD17, TP53BP1, CDH23, MED13, CACNA1C, ERBB4, DROSHA, TET2, RYR3, KMT2D, STAG2, VHL, BAP1, ROS1, SART3, LARP4, COL11A1, PTPRC, ASIC2, SYNJ1, NPHP3, FGFR1, PITPNM2, USH2A, PLOD2, SCN9A, SMARCA4, HSPA8, CRYBA4, AHNAK, CNOT1, N4BP2L2, SETD3, NCOR2, MACF1, AKAP9, IRS2, LRP1, PCDH15, CSGALNACT1, PRPF8, ABCC4, PI4KA, PRKDC, TP53, SALL1, ADAMTS12, FBN1, HIVEP1, ROCK1, HLCS, KANSL1, ACSM5, CFTR, EP300, MAP4, NRIP1, PYGM, CENPF, SLC12A2, PCNT, ATM, SAMHD1, MUC4

Column: 41467_2025_58439_MOESM6_ESM.xlsx-HotNet2-HotNet2_with_HPRD
Genes (100): MAST3, PRKG2, PCSK6, PRKDC, CENPE, HIF1A, DST, MYH4, PTS, PCNT, NF1, MACF1, CNOT1, PKHD1, PCDHA6, EPAS1, RYR3, KIF1A, SPEN, CIC, AHNAK, PTEN, ARID1A, ANKRD23, SMARCA4, BRWD1, FBN1, NPHP3, TACC2, ZNFX1, HIF3A, ANK3, ALMS1, RALGAPA1, ERBB4, KANSL1, EGLN2, EP300, FBN2, MYPN, COL5A3, ANKS1B, KIAA1549L, UTRN, FNDC5, VHL, RP1, PTPRZ1, MYH2, ATM, ROCK1, JADE1, ABCA1, TP53, PCLO, NR4A3, ANKRD1, MYBPC1, PBRM1, NR4A2, BAP1, PRPF8, USH2A, ARID1B, TRIP12, TP53BP1, STAG1, RNF139, MEGF10, MSLN, FLG, AMPD1, MED13, RYR2, AKAP9, MYOM1, LYST, CELSR1, LRP1B, RELN, STAG2, COL6A3, ARHGAP35, ZNF197, SYNE2, LRP2, COL11A1, ANK2, SETD2, LRP1, RICTOR, MTOR, YLPM1, MYOM2, CUBN, MYBPC3, CACNA1C, DENND4A, TCAP, HTT

Column: 41467_2025_58439_MOESM6_ESM.xlsx-HotNet2-HotNet2_with_String
Genes (99): ANK2, SCAF4, STAG1, BAP1, ITGB2, ST6GAL1, PHF3, COL11A1, BRD7, ASH1L, DNAH10, SETD2, ZFP36L2, DNAH3, FREM2, PTCRA, AHNAK2, UNC80, PCDH15, JADE1, FBN2, IQSEC1, HMCN1, ARID1A, THSD7B, ADAMTS12, CUBN, TACC2, DYNC2H1, SMARCA4, CNOT1, MED13, PRRC2C, NALCN, HIF1AN, EGLN2, NIPBL, ANKRD2, PBRM1, ARID2, COG5, PPP4R4, SNX33, EGLN3, KIAA1549L, UBR4, LYST, PRKDC, PKHD1, VHL, AHNAK, FBXL13, ROCK1, LRP1, AKAP9, MGA, MTOR, NF1, ROS1, SLITRK3, PTEN, H2AC12, LYVE1, ATM, TRIM54, ZFHX4, TRIM55, KIF1A, TXNIP, FBXL19, KDM5C, CELSR1, PRPF8, KANSL1, COL6A3, MSLN, DNAH17, DNAH7, MACF1, MYH4, FKBP1C, COL5A3, EP300, TP53BP1, CMYA5, TTK, DNAH9, COL6A6, FBN3, KMT2C, PEX1, PTPRZ1, ASXL3, UTRN, ANKRD23, OTOP1, USH2A, IL32, TP53

Column: 41467_2025_58439_MOESM6_ESM.xlsx-HotNet2-HotNet2_with_MultiNet
Genes (99): RHOC, XIRP2, SYNE2, JMJD1C, HMCN1, CSTF3, ATXN2, ZNF800, EP300, STAG1, CCDC59, NF1, LYST, USP33, YLPM1, ZNF197, SPEN, VHL, KIF1A, ASXL2, MTOR, SAT2, IWS1, ARID2, CNOT1, KNTC1, ANKRD17, DNAJA3, CHMP2B, MYL12A, ROCK1, CAB39, ANK3, AKAP9, LRP2, MYPN, MED13, ANKRD23, VBP1, CCDC82, IREB2, CSMD3, DNAH7, HAS1, USP34, CAPN3, PBRM1, CSTB, CHD7, MUC17, PPIB, PRPF8, RYR3, CSMD1, RALGAPA1, TPT1, TP53BP1, FOXK2, KDM5C, EPAS1, ARID1A, OSR1, PTPRZ1, ANK2, PCLO, QRFPR, CELSR1, MGA, DNAH9, NPHP3, LRP1, PRKDC, STAG2, CYBA, ELOA, CDO1, ANKS1B, FBN2, RASGRP1, MYH4, FSCN1, BAP1, CUBN, PFAS, RAB1B, SETD2, FLG, ATM, UTRN, DST, MACF1, CNTF, HIF3A, PTEN, RIT1, TP53, PKD1L3, PCMT1, DENND4A

Column: 41467_2025_58439_MOESM6_ESM.xlsx-HotNet2-HotNet2_with_IRefIndex
Genes (99): BAP1, SAR1A, ZNF541, IWS1, PCLO, JADE1, GLRX5, SPEN, MYCBPAP, ANK2, HAS1, ASXL2, KDM5C, DGKI, MICOS13, ANKRD17, CYBA, ZNF197, PLP2, ARID2, HYOU1, JMJD1C, SYNE2, IFT27, USH2A, DDT, AKR1B1, MRPS16, MCTS1, ATM, HINT1, ARID1A, CUTA, IFT25, OSR1, ANKRD23, STAG2, RAB1B, ELOA, CSTB, FLG, RAB35, USP33, CSMD1, LMAN1, CARD9, MTOR, TMCO1, MSLN, S100A11, UQCC2, PITPNB, CHD7, SAT2, PKD1L3, ANKRD1, CUBN, MYDGF, LRP2, TIMM17A, RASGRP1, COL5A3, ATE1, OTUD7A, USP34, RAB14, MRPL14, PTEN, LYPLA1, ANK3, TBC1D24, FBN2, ITGAL, CDO1, CCDC82, DST, CCDC40, TP53, SETD2, UFC1, IREB2, VHL, PBRM1, NR4A3, KRTCAP2, VMA21, TXNDC17, RCC2, MGA, XIRP2, LYST, DCTPP1, MRPS23, PAPSS2, CHMP2B, KNTC1, HIF3A, PCMT1, RNF139

Column: 41467_2025_58439_MOESM6_ESM.xlsx-HotNet2-HotNet2_with_HumanNet
Genes (100): COL5A3, SETD2, OSR1, PTPRZ1, SYNE2, ANKRD52, MACF1, ZBTB6, NF1, DNAH3, ADAMTS12, ATM, PRPF8, ROCK1, MED13, UNC80, BAP1, MUC17, HPS4, OTUD7A, DNAH9, FOXP2, KANSL1, GGTLC1, DENND4A, CEACAM7, FDCSP, XIRP2, PTEN, AKAP9, HMCN1, TP53, PBRM1, RALGAPA1, DNAH2, LRP1B, ASTL, GFPT2, CCDC82, COL11A1, UTRN, SENP5, NPHP3, CUBN, PRKDC, CAAP1, ARL14EP, GPLD1, GNA14, MSH4, EBLN1, ANK2, CERKL, ZNF679, MGA, ZNF350, PHOSPHO2, MYH4, UFC1, CNOT1, YLPM1, CHD7, THSD7B, NALCN, COL6A3, KMT2C, VHL, CELSR1, TP53BP1, POLK, DYNC2H1, DDT, RNF115, HAS1, LAMA2, EP300, MTOR, SCAF4, KIF1A, ARID1A, LYST, ZGPAT, CSMD3, KDM5C, ITGAL, ALAS2, STAG1, DIRAS2, DNAH7, RYR3, HOXA4, CHIT1, OR8B8, CSMD1, ABCA13, SV2A, RPL4, PKD1L3, LRP1, KLHL17

Column: 41467_2025_58439_MOESM6_ESM.xlsx-Muffinn-Muffinn_with_HPRD
Genes (100): CACNA1S, CUBN, IRS1, RPS6KA1, NCOR1, BRCA1, KDM5C, RICTOR, LGALS1, NR4A2, ARID1B, FANCD2, MYOM2, RYR3, SMC1A, ITGB1BP1, COL4A3, PCNT, SMARCA4, APBA2, SPTA1, KRT5, MACF1, EP300, MYH9, ATM, NCOR2, BRCA2, KMT2C, SPEN, MYOM1, HTT, TOPBP1, HIF1A, APOE, FBN2, DST, AKAP9, RYR2, ARID1A, RPTOR, NOS1AP, KRT14, LRPAP1, RNF139, ANKRD23, CNTNAP2, TP53, AKT1S1, ANKS1B, CAMK2G, ERBB2, RYR1, MYBPC3, BAP1, PDPK1, RHEB, DAB1, ACTN4, TERT, PLEC, PBRM1, CNTNAP4, FBN1, LTBP1, MSLN, NR4A3, GALNT11, HIF3A, EPAS1, TMOD1, LDLRAP1, MYH2, TP53BP1, MLST8, EIF4EBP1, RPS6KB2, ANKRD1, MUC4, CIC, MYBPC1, VHL, ELN, YWHAQ, LRP2, COL17A1, ATXN1, TCAP, USH2A, MTOR, ANK2, AKT1, CHD4, PTS, SETD2, AKAP6, MVP, BRWD1, RHEBL1, PLXND1

Column: 41467_2025_58439_MOESM6_ESM.xlsx-Muffinn-Muffinn_with_String
Genes (100): NEDD8, SMARCA4, ANK1, MYL3, EGLN3, ACTB, FHL2, ENDOD1, WDR1, PRKCD, SMARCB1, CUL2, NBR1, TNNC1, TPM1, SMARCC2, OBSL1, TNNT1, TNNT2, MYL2, MYL1, TRIM54, CSRP3, VBP1, BRPF3, EP300, SETD2, ANKRD1, VEGFA, SMARCC1, TXNIP, ANKRD2, FLNA, HIF1A, ACTG1, ARNT, HIF1AN, TP53, BANF1, TCAP, EGLN2, TNNT3, SMARCD3, ACTL6B, ANKRD23, TAGLN2, ACTL6A, TRIM55, STXBP2, ARID1A, PLEK, RBX1, USP33, UBE2A, TNNI1, EPAS1, TUBA4A, MYOZ2, MYH6, VHL, DES, PHF10, TRIM63, MANF, MYH8, ACTN2, SMARCD1, ACTN1, EGLN1, MYBPC3, SUMO1, SOD1, CAPN1, HABP4, DMD, COPS5, ARID2, ARID1B, PIAS4, ANXA5, PBRM1, DPF3, FN1, CAPN3, JADE1, MYH3, LDB3, UBE2I, TRDN, VCL, SMARCD2, BRD7, MYL4, TLN1, SMARCE1, CMYA5, TNNC2, SMARCA2, CRYAB, HSP90AA1

Column: 41467_2025_58439_MOESM6_ESM.xlsx-Muffinn-Muffinn_with_MultiNet
Genes (100): DYRK2, RET, UBC, NPR2, FSCN1, CCDC59, NEK10, USP20, PIN1, CDK6, MYL12A, CNTF, MCC, POLR2G, KNTC1, CCL2, PPIB, EPAS1, PAPSS2, SCYL2, NEK3, CUL5, CUL2, CAMK1D, CAB39, MARK2, DDR1, IREB2, TRIM28, NR4A1, RPS6KB1, ADCK1, PTK2B, HDAC1, PRKACA, TTK, IMPDH2, VRK3, VBP1, EIF2AK1, PSMC3, RPS9, YES1, LATS1, TPT1, RASGRP1, FLNA, CAMK2D, HAS1, PAK4, RHOC, HNRNPA2B1, CDK2, MAST1, DGKZ, MAPK6, CSNK1G1, HDAC3, TNNI3K, SGK3, DVL2, NEK6, JMJD1C, CDK7, BRD2, MAP4K2, NEK9, BMX, PSMD13, NEDD8, MYBBP1A, HDAC2, PFAS, MCM7, CLK1, ATM, VHL, DNAJA3, PDPK1, CSNK1G3, STK3, ATXN2, RPA3, FASTK, CHMP2B, TXN, EP300, CSTF3, TP53, TAGLN2, CCDC82, HIF3A, POLR2A, USP33, SAP130, PCMT1, HIF1A, KAT2B, FN1, CAMKK2

Column: 41467_2025_58439_MOESM6_ESM.xlsx-Muffinn-Muffinn_with_IRefIndex
Genes (100): TLE1, RPL22, HIF1A, JMJD1C, EEF1D, MRPL14, PSMA2, RHPN2, HYOU1, DCTN1, DDTL, USP20, TMCO1, CARD9, CSTF3, RAP1A, CUL2, FZR1, ZNF512B, TIMM17A, CCDC59, UFC1, PLS3, COPS5, ATXN2, RNF139, NUDT21, PFN2, AKR1B1, SP1, TMED2, HIF3A, EP300, ACLY, ATM, KAT2B, MYBBP1A, SOD2, PFAS, IREB2, CUL5, FLNA, DVL2, DGKI, DNAJA3, LMAN1, MCM7, MYL6, SMARCC1, PDCD5, PFDN5, MCC, HSPE1, C3, KAT2A, TXN, HDAC2, SF3A1, ATIC, KRTCAP2, USP33, MTPN, CCDC82, SAP130, GDI2, ITGAL, NEDD8, HDAC1, TPT1, UBE2K, PSMA6, TRIM28, NR4A3, DDX5, HDAC3, UBC, CDK2, FLG, SNRNP200, RCC2, POLR2A, KNTC1, DGKZ, FSCN1, EPAS1, VHL, RB1, TP53, VPS35, HAS1, PPP2R2B, SUPT16H, FN1, TKT, OTUB1, RASGRP1, ATE1, ACP1, NR4A1, KIF5B

Column: 41467_2025_58439_MOESM6_ESM.xlsx-Muffinn-Muffinn_with_HumanNet
Genes (99): LCP1, CAPN3, SMG8, MYO18A, BCL3, IGF1, HIF1AN, MYPN, PPID, TNNI3, MYH11, TCAP, APBB3, ALG2, SCN1B, SLC25A13, TNNT2, AHCYL1, RYR2, SLC25A12, ACTA1, TRPC1, EXOC1, HOMER1, HGS, ADIPOR1, LMOD2, ACTN2, TSPYL2, CALM1, TGFB2, ATP13A2, MYOM1, SOCS3, FGB, DMD, PLCE1, EXPH5, ADAM9, ARF6, GOLPH3, GAL, SCN4B, TGFB1, TREM2, PPP3CA, ECT2, CASQ2, ANXA11, ARHGEF15, RLN2, SCN3B, LEPROT, TMED10, ABCG1, KCNMA1, IL1A, KRT19, FRMD4A, FGA, SH3BP4, PARP1, EZR, MYH7, KCNE5, CITED2, KCNH2, TRPC3, VHL, SCN5A, DNM1L, TPM1, KCNQ1, CD33, LMOD3, MYLK2, CALM2, TGFB3, CSRP3, SIRT2, UNC13B, NF2, THBS1, GAA, SH2B3, SYTL4, FGG, CAPN1, SCN2B, CD2AP, ANKRD1, MYL4, SEC31A, MYH10, NKX2-5, SOD1, PBRM1, SOCS1, ITPR3

Column: 41467_2025_58439_MOESM6_ESM.xlsx-MutSigCV-BRCC3
Genes (99): VHL, NIT2, SCG2, ZNF800, ANKS4B, FAU, DCAF11, PGAM2, CYP46A1, NCOA4, ATP5MK, MYO3A, SPG21, GABRQ, MS4A12, DOP1A, ZFYVE27, SETD2, H2AC21, NPHP3, PIGC, RNF19B, RIMKLB, RNF14, MAX, MS4A3, OR2J2, BRD7, ROCK1, OCM, ANKS1B, LPAR4, PRKAG1, RPL30, UBOX5, MYH2, COX17, EIF2AK2, SIGLEC8, UBE2A, C6orf62, MTUS2, RPLP0, HMCN1, SDR16C5, ABCA1, KLHL13, RND1, CXCL14, ACSF2, VLDLR, MYH4, CD34, HMGN2, DLD, RPL31, MAGEB3, SCGB2A1, C5orf52, EIF1, KCTD7, KLRC2, HSP90AA1, DAND5, CASP8AP2, PBRM1, KRTAP7-1, ATP13A4, ITPR2, SPTA1, ITIH5, DBI, ASAH2, NMT2, P2RX2, NF2, DHX37, MTOR, CLTC, UBE2D2, AFDN, CEP135, ATM, CCNB2, NSD3, NDUFC1, TRIOBP, BTG1, BAP1, DNMT3A, KRTAP19-2, MOSPD3, NRIP1, VEGFD, MAP1LC3B2, CCDC54, SLC5A11, SFXN4, XPO7

Column: 41467_2025_58439_MOESM6_ESM.xlsx-SVM-VHL
Genes (94): C1orf198, NRXN1, IL25, ADH1A, EFCAB6, DHRS13, LRRC7, FCRL3, PRKD2, HFM1, GCNT3, DDIT4L, BCAS3, PCDHA1, ATF7, PKM, SCAP, ITIH1, DRC12, GLB1, KLHDC2, GPATCH1, QSOX2, DBP, PLCL2, SLC26A11, DLGAP1, BRD2, TOX2, ZNF226, MAGEL2, RCSD1, SEC63, RBM19, USP1, CA5B, NHLH1, UBN2, DPCD, CDKN2A, MRE11, CAPZB, FZD5, ZIC5, MFAP3L, ITIH6, SH3D19, ALK, FBLN7, LRRC71, BMP6, ZNF777, HPSE2, GFPT2, MTCL3, CCDC78, RMND5B, CIDEB, MFSD8, PCDHB6, BNIP3, CLRN2, TSPAN33, LOX, HP, ITGB8, LRRC37A3, VAT1, DVL2, GSK3B, KLHL20, PRPF38B, NVL, UNC5C, DDX25, OR9G4, OR6K2, NFRKB, ZNF33B, SAMD14, TTC3, B4GALT6, LYSMD1, OR6C75, OAS1, CCT6B, ACTN1, TPSD1, NR2C2AP, LRP1, GALT, TXLNA, ALKAL2, PKP2

Column: 41467_2025_58439_MOESM6_ESM.xlsx-RandomForest-VHL
Genes (87): CUBN, KANK4, AHNAK2, RING1, MUC2, TNR, RYR2, AFG3L2, BAP1, PALM2AKAP2, CEBPA, FAT4, ZNF274, TNC, FLG, PKHD1L1, ZFHX4, ABCA13, ATP11C, NUP62CL, PBRM1, SUCLG1, CLMN, ADAMTS20, DNAH3, RYR1, MUC4, CDKN2A, MYH15, ERICH3, HERC2, PABPC1, FBN2, TET2, CACNA1S, LRP1B, MED13, NOTCH1, MTOR, RIPK1, PTCH1, TEX2, PLEKHH2, ITGAM, RPH3A, DSCAML1, CSMD3, USP15, SPTA1, SPEN, CPAMD8, ZNF800, NCOA3, DST, TOGARAM1, SETD2, MUC6, TAF1C, GRIN2B, FAT3, QSER1, XIRP2, PRKDC, UIMC1, WT1, ZNF717, ANK3, MIA3, PTEN, NOL8, GRM8, PLEKHA6, ATAD2B, SYT15, TTC17, PCNT, VPS13D, RRP12, HUWE1, PRRC2C, DNAH8, SYNE2, LAMA1, TRO, PPARG, DNAH14, YLPM1

Column: 41467_2025_58439_MOESM6_ESM.xlsx-RL-GenRisk_with_var_type_feat-with_HPRD
Genes (99): CUL9, KIAA0319, FBN2, NOS1, COL11A1, RHEB, LRP1B, FLG, MAP2K3, KIF14, RYR3, ATF7IP2, PTPRZ1, MAGEC1, JUN, EP300, ARID1A, SVIL, EGFR, SETD2, ATP1A1, CDKN2A, UBN1, TBC1D1, USH2A, CPS1, NPNT, BAP1, DUOX1, PDYN, SRC, BAZ2B, IFT140, BRWD1, SRA1, ZNFX1, SALL1, WASL, BLM, BRCA1, ZBTB38, PCDH7, ANK2, ITPR2, LRP2, PBRM1, SPEN, MTOR, PDGFRA, PPM1E, PTEN, PIK3CA, DST, HERC2, RRAD, CACNA1S, SETBP1, KMT2D, HLA-DRB5, ZFPM2, PDE4DIP, ATM, SPMAP2, MED13, PKHD1, PTCH1, NFE2L2, SPTA1, MYO3A, PRX, PABPC1, AOX1, PDZD2, NRIP1, VHL, PCLO, MUC4, ERBB4, ZMYM2, AKAP9, MUC6, ARHGAP5, ADCY8, HLA-DRB1, KIF20B, SYNE2, NF1, MTUS2, CCNB3, FERD3L, SLC27A6, CCNB2, SMAD2, SMARCA4, SPHKAP, ATP2A1, COL5A3, KCNJ12, TP53

Column: 41467_2025_58439_MOESM6_ESM.xlsx-RL-GenRisk_with_cadd_score_feat-VHL
Genes (98): SMARCA4, DST, RGS3, SETBP1, NOS1, BLM, KIAA0319, HIF3A, MAP2K3, STAG2, BAZ2B, SPHKAP, GALNT11, PBRM1, ARID1A, COL5A3, KMT2D, ATP2A1, AOX1, SYNE2, ZNFX1, WASL, MTOR, MED13, CUX1, JADE1, ANPEP, SPEN, EGFR, ADCY8, ZBTB38, BCL6, CCNB3, DUOX1, HLA-DRB1, CNTNAP4, RYR2, USH2A, FBN2, DHX37, PCLO, LRP1B, KIF20B, PTCH1, BRWD1, AKAP9, HLA-DRB5, PDZD2, SREK1, NF1, CCNB2, BRCA1, PDGFRA, NRIP1, UBN1, NPNT, SVIL, RHEB, PKHD1, PIK3CA, KIF14, KCNJ12, PDE4DIP, CSF1R, SETD2, MUC6, PTEN, HERC2, ZFPM2, MYO3A, ATF7IP2, ANK2, COL1A2, CDKN2A, SALL1, ARHGAP5, IFT140, TP53, SF3B1, BAP1, RYR3, SPTA1, MUC4, RANBP2, XPO1, MAGEC1, FLG, PABPC1, RARA, ATM, COL11A1, CACNA1S, HSPA8, NFE2L2, CDH18, PTPRZ1, RP1, SOS1

Column: 41467_2025_58439_MOESM6_ESM.xlsx-RL-GenRisk_VarTypeandCadd_feat-VHL
Genes (97): WASL, MAP2K3, SPEN, HLA-DQB1, CENPF, TP53, RYR3, PTCH1, RREB1, GALNT11, CDH18, SPHKAP, KIF20B, PCDH7, KMT2D, ARHGAP5, PDZD2, HIF3A, DHX37, RYR2, LRRCC1, USH2A, SMARCA4, SYNE2, MUC6, SALL1, CPAMD8, PCLO, PIK3CA, HERC2, BLM, DST, REM1, HLA-DRB1, HLA-DRB5, PRX, ATF7IP2, MYO3A, AOX1, ANPEP, MAGEC1, PDE4DIP, CACNA1S, KCNJ12, RARA, PTEN, IFT140, STAG2, ZFPM2, GUSB, NFE2L2, FBN2, CUL9, ANKHD1, MTUS2, COL5A3, ADCY8, SVEP1, ATP1A1, DUOX1, RYR1, SETBP1, MED13, LRP2, ZNFX1, JADE1, ARID1A, SVIL, BAP1, ATP2A1, BRWD1, MTOR, BAZ2B, NF1, KIF14, KIAA0319, AKAP9, SETD2, NOS1, PTPRZ1, MUC4, LRP1B, ATM, COL11A1, FLG, SPTA1, UBN1, ANK2, PBRM1, COL6A3, PKHD1, ABCA1, CACNA1C, RHEB, ZBTB38, PABPC1, GBF1

Column: 41467_2025_58439_MOESM8_ESM.xlsx-Sheet1-Unnamed_1
Genes (124): RPL31, SUCLG1, UBN2, HTT, PIK3CA, DBP, MAP1LC3B2, H2AC21, FAU, MTCL3, ESRRG, PKHD1L1, NR4A2, EP300, NRIP1, PKM, ARID1A, MTOR, SPTA1, LAMA4, KRTAP19-2, FYN, SETD2, BRCC3, ZNF197, MYH9, FAT3, CTNNB1, EGFR, SMAD2, ATP5MK, SYNE2, YWHAZ, LRP1, ZNF717, COX17, MYBPC1, EIF4E, DLGAP1, BICD2, PTS, UCHL5, HIF3A, LMOD1, CDKN2A, WT1, MUC4, NR4A3, RBM19, CREBBP, C5orf52, AHNAK2, PCLO, SAMD14, RNF139, KMT2D, VHLL, LOX, ABL1, MRE11, HMGN2, TP53, CUBN, FLG, PIK3R1, MYBPC3, MYOM1, MYOM2, TCAP, EIF1, KRTAP7-1, DBI, BLM, DST, AR, BTG1, ATF7, OCM, JUN, HTR2B, TPSD1, SRC, SETBP1, ALK, SCGB2A1, PBX1, SPEN, PTEN, HIF1A, NFE2L2, SMARCA4, FNDC5, CIDEB, GRB2, VHL, PRKCA, PABPC1, BRCA1, GSK3B, LRRC37A3, BAP1, USH2A, RYR1, ANKRD1, ATM, VGLL4, MAPK3, EPAS1, CCDC78, PBRM1, CA12, CABLES2, KCTD7, BCL6, FGF8, ANKRD23, AKT1, OAS1, CXCL14, JADE1, BRWD1, HDAC1, PDE4DIP, TNR
